Paper: PMC5788352 (part 3 of 4)
Gene lists read by software from the paper's tables and supplementary files (Rummagene). Names were converted to human gene symbols, whatever the organism studied; row order is not kept.

Column: pone.0191701.s005.xlsx-S1_Focal_sCNAs-Unnamed_182
Genes (15): GALNT2, RPL28, PHGDH, RGS1, H2AJ, LTC4S, H2AC14, RYBP, PUS1, SDCBP, METAP1D, KCNV2, CNTROB, KDM1A, UAP1L1

Column: pone.0191701.s005.xlsx-S1_Focal_sCNAs-Unnamed_183
Genes (15): ACAD10, MRPS12, GBA1, H2AC16, FOXJ2, ARRDC1, CD180, RGS2, GLIS3, PIP4P2, CCDC150, AK5, RTL1, SFRP1, WDTC1

Column: pone.0191701.s005.xlsx-S1_Focal_sCNAs-Unnamed_184
Genes (15): TMEM179, SFTPC, CCDC141, CHD7, ITFG2, RGS4, RPS5, DPH7, C9orf72, H2AC17, GLT8D2, CYB5D1, ANAPC13, EMC1, SMAD5

Column: pone.0191701.s005.xlsx-S1_Focal_sCNAs-Unnamed_185
Genes (14): RGS7, H2BC13, ARMC8, SYBU, LMO3, CCDC171, RPS9, KCTD10, MAN2A1, GBP1, ST3GAL1, KIF1B, TMEM203, OVCA2

Column: pone.0191701.s005.xlsx-S1_Focal_sCNAs-Unnamed_186
Genes (15): FAM219A, SLC25A25, SLA, USP43, PLEKHM2, CMAS, GBP2, HYCC2, RPS11, SLC41A2, H2BC15, RMP64, RGS13, MAP1B, INTS8

Column: pone.0191701.s005.xlsx-S1_Focal_sCNAs-Unnamed_187
Genes (15): ZMYND19, CCDC107, KRABD2, CHIA, PRMT8, PAG1, H2BC14, RGS16, GBP3, ABI3BP, MCC, SLC7A2, TCHP, OTUD3, RPS16

Column: pone.0191701.s005.xlsx-S1_Focal_sCNAs-Unnamed_188
Genes (16): NACC2, SLC18A1, KAZN, RNF115, SLC43A2, SPATA31F1, RPS19, BMAL2, C14orf180, EVX2, WWTR1, RNASEL, GFI1, H2BC17, COQ5, MEF2C

Column: pone.0191701.s005.xlsx-S1_Focal_sCNAs-Unnamed_189
Genes (15): GJA5, CYB5D2, RRAS, GPSM2, TUSC1, PIERCE1, JPH1, NECTIN3, RNF2, PARP11, SLC20A2, CAMTA1, H3C11, MAP3K1, HVCN1

Column: pone.0191701.s005.xlsx-S1_Focal_sCNAs-Unnamed_190
Genes (16): LURAP1L, H3C12, LCN8, ENY2, TIPARP, SNAI2, DNAJC16, ANO2, MFAP3, FTCDNL1, RTN2, BACC1, SRRM4, RNPEP, GJA8, SLC25A24

Column: pone.0191701.s005.xlsx-S1_Focal_sCNAs-Unnamed_191
Genes (15): CPA6, DIPK1B, H3C10, GCLM, DNTTIP2, RYR1, RXRG, CCDC62, ZFP3, MGAT1, SNTB1, UBR4, CHMP2B, IFNE, FERRY3

Column: pone.0191701.s005.xlsx-S1_Focal_sCNAs-Unnamed_192
Genes (16): ATP13A2, PTRH1, CERKL, GGT6, CLEC11A, RYR2, PRDM14, ZDHHC21, MOCS2, H4C12, GLUL, SPAG1, TIGAR, KDM2B, ARHGEF26, TMED5

Column: pone.0191701.s005.xlsx-S1_Focal_sCNAs-Unnamed_193
Genes (16): DYTN, MSH3, SCN1B, LPAR5, SPNS2, ZBTB20, SNX16, TARDBP, ACER2, XCL1, GNAI3, PIP5KL1, UNC119B, TNNI3K, H4C11, SQLE

Column: pone.0191701.s005.xlsx-S1_Focal_sCNAs-Unnamed_194
Genes (15): USP30, NECAB1, SH3GLB1, KIF24, GNAT2, MSX2, SELENOW, ASB6, CELA3B, AICDA, WDR81, OR5K1, H4C13, STAR, SDHC

Column: pone.0191701.s005.xlsx-S1_Focal_sCNAs-Unnamed_195
Genes (17): ORAI1, MTRR, ENHO, CCDC88C, DHX16, SLC34A3, SELE, DNAH2, OR5H1, HAO2, GNG4, FSIP2, ICMT, STC1, RIMKLB, SLC1A5, SOX17

Column: pone.0191701.s005.xlsx-S1_Focal_sCNAs-Unnamed_196
Genes (15): SELL, GNG5, KLHL42, FAM162A, ACP6, C2orf66, MYO10, CAMSAP1, RTN4RL1, PADI4, DEPTOR, STK3, SLC8A2, RNFT2, SUPT3H

Column: pone.0191701.s005.xlsx-S1_Focal_sCNAs-Unnamed_197
Genes (13): TMEM50A, FAM234B, CFAP52, PCOLCE2, FAM222A, SELP, GCM1, GPR25, ZBTB10, NAIP, SNX7, TACC1, SNRNP70

Column: pone.0191701.s005.xlsx-S1_Focal_sCNAs-Unnamed_198
Genes (16): KCNK5, SLAMF1, GPHRB, NDUFA2, DSCC1, PJVK, GSTM1, SINHCAF, SNRPA, FAM221B, MAMDC4, RITA1, CCDC42, SEC22A, TAF2, KPNA6

Column: pone.0191701.s005.xlsx-S1_Focal_sCNAs-Unnamed_199
Genes (14): TRIM33, STX12, GPR160, OR13J1, SNRPD2, GSTM2, TCEA1, MRPS35, NDUFS4, LCN6, B3GALT4, PIK3R6, CHCHD7, SNRPE

Column: pone.0191701.s005.xlsx-S1_Focal_sCNAs-Unnamed_200
Genes (14): NPHP3, CLEC7A, CLIC4, ELOC, SPIB, AK8, GSTM3, NDUFS6, CLXN, DPH5, ANKRD13A, SOAT1, SYNGAP1, ODF4

Column: pone.0191701.s005.xlsx-S1_Focal_sCNAs-Unnamed_201
Genes (14): AURKC, KCTD11, SYF2, TTC16, WNK1, ATP2C1, WHR1, UAP1, PLEKHF2, GPR88, TERF1, NEUROG1, TMEM116, GSTM4

Column: pone.0191701.s005.xlsx-S1_Focal_sCNAs-Unnamed_202
Genes (15): CAPRIN2, NPM1, TRMT13, MFSD6L, SPTA1, CHD5, FOXP1, STKLD1, HACD4, GSTM5, UBE3B, SULT2B1, TG, IER3, ZFAND1

Column: pone.0191701.s005.xlsx-S1_Focal_sCNAs-Unnamed_203
Genes (14): SZRD1, GTF2B, ZFHX4, BHLHE41, H2AC11, KCNMB3, TMEM263, QSOX2, RSBN1, SULT2A1, TRPV3, NPR3, SRP9, KLF10

Column: pone.0191701.s005.xlsx-S1_Focal_sCNAs-Unnamed_204
Genes (14): NAIF1, TMEM215, H2BC11, SLC16A11, BCL2L14, GUK1, ZBTB11, MTRFR, NIPAL2, TPD52, RO60, SUPT5H, LDLRAP1, ZNHIT6

Column: pone.0191701.s005.xlsx-S1_Focal_sCNAs-Unnamed_205
Genes (14): TMEM132C, RNF8, PHYHD1, NOC2L, MORC1, TRHR, FBXO39, TOMM5, SYT5, OXCT1, GIPC2, CSPP1, H3-3A, ADIPOR2

Column: pone.0191701.s005.xlsx-S1_Focal_sCNAs-Unnamed_206
Genes (15): BAALC, BRD3OS, TRPS1, FBXO2, SERP1, WDR46, HDGF, PLPP6, DHRS7C, GDAP2, XCL2, RERGL, PAM, TGFB1, BICDL1

Column: pone.0191701.s005.xlsx-S1_Focal_sCNAs-Unnamed_207
Genes (14): PCDH1, CFH, GRHL2, GFUS, NEMP2, ZBTB22, FBXO6, CFAP157, SDSL, TNNI3, TENT5C, GOLIM4, SLC16A13, TARBP1

Column: pone.0191701.s005.xlsx-S1_Focal_sCNAs-Unnamed_208
Genes (15): CFHR1, PLBD1, PALMD, CNTN2, TMEM132B, SPEM2, ACAD9, TTPA, PLA2G2D, VCPIP1, PPT2, SP9, LCN12, PCDHGC3, TNNT1

Column: pone.0191701.s005.xlsx-S1_Focal_sCNAs-Unnamed_209
Genes (14): NCR2, PAXX, PCSK1, PYROXD1, CFHR2, DRC10, ASTE1, OR4F3, TBCE, FNBP1L, SPNS3, PREX2, UBE2V2, TULP2

Column: pone.0191701.s005.xlsx-S1_Focal_sCNAs-Unnamed_210
Genes (12): KLF15, TGFB2, TMEM256, NANOG, COL14A1, MED20, TPRN, MR1, PDE4D, ST7L, SLC25A32, TYROBP

Column: pone.0191701.s005.xlsx-S1_Focal_sCNAs-Unnamed_211
Genes (14): DCSTAMP, UQCRB, SLC25A27, PRPF38B, BCL6B, NR1H2, PDE6A, NOPCHAP1, LEFTY2, HSPB7, HLX, GTPBP8, SPX, FAM78A

Column: pone.0191701.s005.xlsx-S1_Focal_sCNAs-Unnamed_212
Genes (14): RNF170, VDAC3, BAG2, HMGCS2, ARHGEF16, TAGLN3, TLR5, UQCRFS1, PDGFRB, ANKRD18B, DUSP16, QRFP, LRRC8D, TMEM132D

Column: pone.0191701.s005.xlsx-S1_Focal_sCNAs-Unnamed_213
Genes (14): AHDC1, WNT5B, VMO1, USF2, WRN, PFDN1, POLR1C, GLT6D1, PRMT6, HNRNPU, SLC15A4, SLCO5A1, GPR171, GPR137B

Column: pone.0191701.s005.xlsx-S1_Focal_sCNAs-Unnamed_214
Genes (13): ASCL4, SEC61A1, YWHAZ, SWI5, MAD2L1BP, APOLD1, MCOLN3, TNNI1, PGGT1B, SMPDL3B, HSD3B1, CRISPLD1, VASP

Column: pone.0191701.s005.xlsx-S1_Focal_sCNAs-Unnamed_215
Genes (12): HRCT1, XRCC1, HSD3B2, SCHIP1, MDC1, PIK3R1, GSG1, SLC22A15, C9orf50, ABTB3, TNNT2, ZNF7

Column: pone.0191701.s005.xlsx-S1_Focal_sCNAs-Unnamed_216
Genes (13): TRAM2, NCALD, CDCA3, PNPLA7, ZNF16, PITX1, ZFP36, RNPC3, SLC13A5, ALKBH2, TNR, HSD11B1, PIK3R4

Column: pone.0191701.s005.xlsx-S1_Focal_sCNAs-Unnamed_217
Genes (12): FZD3, POMK, ZNF8, CYSRT1, RHNO1, ZSCAN12, PODXL2, SSU72, HSPA6, FOXN4, LRRC40, TMEM102

Column: pone.0191701.s005.xlsx-S1_Focal_sCNAs-Unnamed_218
Genes (13): TRAT1, DEPDC1, MSMP, CUL7, TP53BP2, TUSC3, UTP23, SPPL3, NRIP2, ENTPD8, TRARG1, UBIAD1, ZNF17

Column: pone.0191701.s005.xlsx-S1_Focal_sCNAs-Unnamed_219
Genes (13): RBP5, POU4F3, IGSF3, TRIM10, LRIF1, UBXN8, BRI3BP, PADI1, ZNF28, CIMIP2B, TPR, GINS4, IMPG2

Column: pone.0191701.s005.xlsx-S1_Focal_sCNAs-Unnamed_220
Genes (14): CTTNBP2NL, MZF1, TRAF5, RFLNA, TMTC1, NMD3, IFI16, PPIC, FLOT1, TMEM95, KAT6A, HOOK3, PLA2G2E, IER5L

Column: pone.0191701.s005.xlsx-S1_Focal_sCNAs-Unnamed_221
Genes (14): SMTNL2, ZNF664, RCAN2, TRIM55, INKA2, PSCA, TSNAX, CCN1, COMMD2, PPP2CA, ZNF45, CCDC77, WRAP73, CFAP77

Column: pone.0191701.s005.xlsx-S1_Focal_sCNAs-Unnamed_222
Genes (12): A4GNT, PPP2R2B, KYAT3, TMEM120B, ZNF221, NUDCD1, SLC45A1, ACRBP, IL6R, TNFSF4, FZD6, LCN15

Column: pone.0191701.s005.xlsx-S1_Focal_sCNAs-Unnamed_223
Genes (16): NSMAF, PRKAA1, ZNF222, HSPE1-MOB4, UCK2, HP1BP3, SPSB2, TEX22, DBR1, AJM1, TMEM167B, IL10, CFAP251, PRSS16, LRRCC1, RFLNB

Column: pone.0191701.s005.xlsx-S1_Focal_sCNAs-Unnamed_224
Genes (14): ZNF132, CELA2B, LRRC26, LY6D, CRISP3, OLFML3, GLT1D1, USF1, CRACR2A, TSPYL5, IL12RB2, MAPK9, SPEM1, CLDN18

Column: pone.0191701.s005.xlsx-S1_Focal_sCNAs-Unnamed_225
Genes (14): PFDN6, DNAJC5B, USH2A, ZNF134, RGS20, MYMK, ILF2, ZNF593, PRLR, RAD9B, AMIGO1, RERG, TIMMDC1, GLTPD2

Column: pone.0191701.s005.xlsx-S1_Focal_sCNAs-Unnamed_226
Genes (14): INSRR, PLCZ1, PSKH2, WNT9A, ODF2L, JRK, LCN9, UBD, PROP1, MECR, INCA1, RSRC1, PHETA1, ZNF135

Column: pone.0191701.s005.xlsx-S1_Focal_sCNAs-Unnamed_227
Genes (12): EEIG1, FAM110B, AGPAT1, ELAPOR1, TNKS, WASHC1, SDF4, IRF6, SCIMP, PLA1A, ZNF124, PTGER4

Column: pone.0191701.s005.xlsx-S1_Focal_sCNAs-Unnamed_228
Genes (13): DNPH1, RAD1, ZNF146, SLC30A1, MRTO4, LRRC7, EIF3H, ITPKB, MED30, CACNA2D4, ALDH1L2, C17orf100, AMOTL2

Column: pone.0191701.s005.xlsx-S1_Focal_sCNAs-Unnamed_229
Genes (13): TMEM67, PTBP2, NPHS2, PPTC7, DGAT1, ZNF154, LCNL1, IVL, SPDYE4, CAPZA3, TSBP1, PURA, YTHDF2

Column: pone.0191701.s005.xlsx-S1_Focal_sCNAs-Unnamed_230
Genes (12): ZNF155, RAD17, CLEC6A, GPAA1, DNASE2B, CCDC63, MTDH, ZCCHC17, KCNA2, BTG2, RAB6B, CNPY3

Column: pone.0191701.s005.xlsx-S1_Focal_sCNAs-Unnamed_231
Genes (14): PADI3, ADGRL4, SLC25A35, RARS1, C12orf57, SELENOT, CCDC60, KCNA3, CIMIP2A, CHMP4C, ZNF175, ADAM18, H3-4, FRS3

Column: pone.0191701.s005.xlsx-S1_Focal_sCNAs-Unnamed_232
Genes (14): TAGLN2, PKHD1L1, SOHLH1, ZNF180, PGAM5, BORCS5, SLC22A7, FBXO40, SLC71A1, LIAT1, ERRFI1, ADAM9, RASA1, KCNA10

Column: pone.0191701.s005.xlsx-S1_Focal_sCNAs-Unnamed_233
Genes (13): P2RY13, ZNF223, WNT4, GNPAT, TP53INP1, ZBTB34, RASGRF2, MED11, RBM15, TMEM52B, KCNC4, ADAM7, RILPL2

Column: pone.0191701.s005.xlsx-S1_Focal_sCNAs-Unnamed_234
Genes (12): ZNF224, H4C16, DNAH10, EHMT2, KCND3, DCLRE1B, RIPK2, RPL37, DYRK3, TGS1, FBXO42, IL20RB

Column: pone.0191701.s005.xlsx-S1_Focal_sCNAs-Unnamed_235
Genes (12): MAL2, APOBEC2, CDC42BPA, ERP27, RNF186, PLBD2, KCNH1, GPR87, TNFRSF10D, WDR77, ZNF225, RPS14

Column: pone.0191701.s005.xlsx-S1_Focal_sCNAs-Unnamed_236
Genes (11): RGS5, SEMA5B, TRIM31, ZNF226, RPS23, AEBP2, MXRA8, KCNJ9, XKR4, TNFRSF10C, EPS8L3

Column: pone.0191701.s005.xlsx-S1_Focal_sCNAs-Unnamed_237
Genes (12): CSMD3, ZNF227, CAPN11, LRRC43, PPFIA4, SLC2A14, SDHA, KCNJ10, XRN1, HES2, TNFRSF10B, VTCN1

Column: pone.0191701.s005.xlsx-S1_Focal_sCNAs-Unnamed_238
Genes (13): SMIM19, BLZF1, TNFRSF10A, KCNK1, GPN2, WDR5B, ZNF112, NUDT3, SELENOP, TNFSF12-TNFSF13, TCP11L2, TTLL7, LCN10

Column: pone.0191701.s005.xlsx-S1_Focal_sCNAs-Unnamed_239
Genes (13): NRM, RNASEK, FBLIM1, DEGS1, STPG3, SGCD, PARP14, ZNF229, KCNK2, ETFRF1, SLC26A7, FGF17, RPAP2

Column: pone.0191701.s005.xlsx-S1_Focal_sCNAs-Unnamed_240
Genes (13): ADGRD1, GRAMD1C, DENND2D, ZNF230, STK38, NRARP, SKP1, KMO, A2ML1, PCMTD1, KCNN3, MED18, GGH

Column: pone.0191701.s005.xlsx-S1_Focal_sCNAs-Unnamed_241
Genes (11): VAMP4, MORN3, CCN4, SYMPK, KISS1, CTHRC1, ROPN1, SKP2, WLS, SLC66A1, CILK1

Column: pone.0191701.s005.xlsx-S1_Focal_sCNAs-Unnamed_242
Genes (14): OSR2, LAD1, SLC1A3, ENPP4, MYO1H, FAM163B, PEA15, CPNE3, C12orf60, SIDT1, SLC35G6, MIA, CASZ1, RPF1

Column: pone.0191701.s005.xlsx-S1_Focal_sCNAs-Unnamed_243
Genes (13): TRNAU1AP, CMTR1, FOXH1, FBXL14, RNF222, DPF1, LAMB3, C8orf34, HECTD4, TRMT10C, SIKE1, B4GALT3, SLC6A3

Column: pone.0191701.s005.xlsx-S1_Focal_sCNAs-Unnamed_244
Genes (12): CIBAR1, LTBP4, KSR2, CHRNA6, TRIM45, SLC6A7, CLEC12A, LAMC1, SLC41A3, INTS11, CUL9, B3GALT2

Column: pone.0191701.s005.xlsx-S1_Focal_sCNAs-Unnamed_245
Genes (12): RNF224, TEAD2, CREG1, NDUFAF6, C1orf159, LAMC2, SLC35A5, SLC9A3, ANKS1A, GATC, ANKRD13C, TRPA1

Column: pone.0191701.s005.xlsx-S1_Focal_sCNAs-Unnamed_246
Genes (12): LMNTD1, TMEM45A, AURKAIP1, OR1D4, SLC12A2, DOK2, CD84, PPFIA3, LBR, TMEM68, UBR2, VANGL1

Column: pone.0191701.s005.xlsx-S1_Focal_sCNAs-Unnamed_247
Genes (12): ST6GALNAC5, IFT57, SLC34A1, RAB29, ASH2L, MRPL20, ABRA, DDX51, LEPR, PLA2G4C, DENND5B, DAAM2

Column: pone.0191701.s005.xlsx-S1_Focal_sCNAs-Unnamed_248
Genes (12): EBLN2, CRYBG2, BICRAL, CLEC4C, LGALS8, ADHFE1, TNFSF18, GPR61, MTMR7, MMAB, URI1, SLC22A4

Column: pone.0191701.s005.xlsx-S1_Focal_sCNAs-Unnamed_249
Genes (12): LMNA, ZNF384, NAPA, SHQ1, TAF1A, HCAR2, REG4, CCNE2, SLC22A5, DDAH2, UBXN2B, TMEM51

Column: pone.0191701.s005.xlsx-S1_Focal_sCNAs-Unnamed_250
Genes (13): RNF208, LMX1A, CD2AP, MSL2, SYDE2, SLIT3, PXDNL, BHLHA9, EBAG9, SIGLEC5, TMEM119, BSDC1, MPZL1

Column: pone.0191701.s005.xlsx-S1_Focal_sCNAs-Unnamed_251
Genes (12): DNLZ, GPAT4, MTCH1, ANGPTL1, XKR8, FCGBP, FAIM, MYOM2, ZNF644, TLCD2, SMN1, AMN1

Column: pone.0191701.s005.xlsx-S1_Focal_sCNAs-Unnamed_252
Genes (11): TBX19, LRRC8C, LY9, ZNF318, DCAF4L2, PGLYRP1, TMEM39B, DLGAP2, LOC728392, SMN2, SLC25A36

Column: pone.0191701.s005.xlsx-S1_Focal_sCNAs-Unnamed_253
Genes (12): MARK1, POLR3GL, ARHGEF10L, RALYL, FCGR2C, PIANP, DPPA4, MSC, UBE2M, RILPL1, SPDEF, SNCB

Column: pone.0191701.s005.xlsx-S1_Focal_sCNAs-Unnamed_254
Genes (13): VPS13D, EXO1, PROK1, MCL1, ARHGEF1, C17orf107, SNX2, DCP1B, TMEM39A, C12orf42, YIPF3, HGSNAT, MFHAS1

Column: pone.0191701.s005.xlsx-S1_Focal_sCNAs-Unnamed_255
Genes (11): SPARC, USP49, RDH10, PSRC1, IL31, ATAD3A, CD46, KCNB2, DEDD, ZNF654, PDCD5

Column: pone.0191701.s005.xlsx-S1_Focal_sCNAs-Unnamed_256
Genes (10): C12orf75, DYRK1B, ETFBKMT, MACO1, SPINK1, RECQL4, XPR1, ZNF451, ABHD10, SMCP

Column: pone.0191701.s005.xlsx-S1_Focal_sCNAs-Unnamed_257
Genes (12): FCMR, CYP7B1, PANK4, ANKRD46, CDV3, CFAP73, OR2B6, TAS2R43, MDM4, NUMBL, STRIP1, SPOCK1

Column: pone.0191701.s005.xlsx-S1_Focal_sCNAs-Unnamed_258
Genes (12): CFAP418, FBXO9, TAS2R31, BAG4, TMEM233, MAPKAPK2, ZNF697, CAMK2N1, IFT122, SRD5A1, MEF2D, CYTH2

Column: pone.0191701.s005.xlsx-S1_Focal_sCNAs-Unnamed_259
Genes (12): ENTPD4, ASAP3, OR12D2, ZNF235, SRP19, TBC1D23, MGST3, KMT5A, GPR37L1, TAS2R46, NEXN, VPS13B

Column: pone.0191701.s005.xlsx-S1_Focal_sCNAs-Unnamed_260
Genes (10): OR11A1, MNDA, CFAP44, GPR52, SLC7A13, ZNF264, ARHGEF10, PNRC2, STK10, TAS2R30

Column: pone.0191701.s005.xlsx-S1_Focal_sCNAs-Unnamed_261
Genes (12): HENMT1, C12orf76, KCNK6, AIM2, OR2W1, EAF2, TAF7, PIGV, TAS2R19, TMEM74, MTFR1, MOV10

Column: pone.0191701.s005.xlsx-S1_Focal_sCNAs-Unnamed_262
Genes (10): GGPS1, LRRC14, MPZ, TAS2R20, NBPF1, NCR1, MCMDC2, MYNN, TAF9, OR2J2

Column: pone.0191701.s005.xlsx-S1_Focal_sCNAs-Unnamed_263
Genes (11): CLVS1, EMC2, RASAL2, EIF5A2, NECAP2, MSH4, NAPSA, TAS2R50, OR2H1, TARS1, GBP4

Column: pone.0191701.s005.xlsx-S1_Focal_sCNAs-Unnamed_264
Genes (9): CLDND1, RIMS2, GBP5, GMFG, IQCC, NKX6-3, ADAMTS4, MTR, TBCA

Column: pone.0191701.s005.xlsx-S1_Focal_sCNAs-Unnamed_265
Genes (10): TCF7, SBSPON, KLK4, MTX1, DNAJC11, CD163L1, MUC13, SOX13, SSX2IP, ST18

Column: pone.0191701.s005.xlsx-S1_Focal_sCNAs-Unnamed_266
Genes (11): TOX, BRPF3, CNBD1, PRDX6, MUC1, OLFM3, SUCNR1, RCC2, EID3, ZNF432, ZNF354A

Column: pone.0191701.s005.xlsx-S1_Focal_sCNAs-Unnamed_267
Genes (12): MYBPH, MTSS1, TCOF1, SLC30A8, IKBKE, DHX34, DNAI3, B4GALNT3, AJAP1, GNMT, LXN, MAP1LC3B2

Column: pone.0191701.s005.xlsx-S1_Focal_sCNAs-Unnamed_268
Genes (11): TNFRSF21, MYOC, SNX31, CLEC9A, TMEM234, GARRE1, PTDSS1, KIAA0040, TERT, HMCES, MAB21L3

Column: pone.0191701.s005.xlsx-S1_Focal_sCNAs-Unnamed_269
Genes (10): MRPS22, MTFR1L, SLC44A3, PHYHIP, TMEM64, MYOG, ZNF536, NR2F1, TINAG, NOS1AP

Column: pone.0191701.s005.xlsx-S1_Focal_sCNAs-Unnamed_270
Genes (9): RB1CC1, SDR16C5, MRPS18B, PPP1R12B, TGFBI, NIT2, CTNNBIP1, ATXN7L2, TMEM63A

Column: pone.0191701.s005.xlsx-S1_Focal_sCNAs-Unnamed_271
Genes (12): NCF2, THBS4, UBA2, ERICH5, ZNF623, CLEC4D, UQCC6, CFAP276, RSRP1, POGLUT1, TOMM20, TMEM14A

Column: pone.0191701.s005.xlsx-S1_Focal_sCNAs-Unnamed_272
Genes (10): C6orf15, TRIO, AGTRAP, URB2, NDUFS2, BBX, ASB17, SAE1, ATP6V0D2, WASHC5

Column: pone.0191701.s005.xlsx-S1_Focal_sCNAs-Unnamed_273
Genes (10): KBTBD11, TTC1, YTHDF3, PRICKLE4, PITHD1, CCNL1, CEP350, TYW3, NEK2, TRIM28

Column: pone.0191701.s005.xlsx-S1_Focal_sCNAs-Unnamed_274
Genes (11): PLSCR2, VXN, MAN1C1, ZNF256, CEP170, ERICH3, SMCO2, NGF, UBE2B, PACSIN1, HHLA1

Column: pone.0191701.s005.xlsx-S1_Focal_sCNAs-Unnamed_275
Genes (10): POLR1H, ZC3H11A, LILRB2, NIPAL3, UBE2D2, SORBS3, OVCH1, LRRIQ3, NHLH1, PLSCR4

Column: pone.0191701.s005.xlsx-S1_Focal_sCNAs-Unnamed_276
Genes (11): DEF6, PAK4, SMG7, TRIB1, TRIQK, VDAC1, NHLH2, SELENON, ACSM4, PCNP, LRRC39

Column: pone.0191701.s005.xlsx-S1_Focal_sCNAs-Unnamed_277
Genes (9): DPY19L4, TMEM147, TAS2R42, RABGAP1L, SENP7, LIX1L, NID1, WNT8A, RIDA

Column: pone.0191701.s005.xlsx-S1_Focal_sCNAs-Unnamed_278
Genes (10): DPPA3, TOMM40, ISY1, XRCC4, MRPL2, PLEKHG5, FBXO43, NIT1, TMCC2, NPM2

Column: pone.0191701.s005.xlsx-S1_Focal_sCNAs-Unnamed_279
Genes (10): LRRC47, CYP39A1, DLC1, HEG1, ZBTB35, DRAM2, ZNF211, NANOGNB, NOTCH2, FAM20B

Column: pone.0191701.s005.xlsx-S1_Focal_sCNAs-Unnamed_280
Genes (11): CFAP92, RABAC1, NDRG1, DISP3, ZNF605, NPR1, NKAIN3, LPGAT1, ETV7, ST8SIA4, CIMAP3

Column: pone.0191701.s005.xlsx-S1_Focal_sCNAs-Unnamed_281
Genes (10): KIF14, KIF17, CPQ, CUTA, ZBTB42, CLEC2A, C1orf162, REEP5, NRAS, ARHGAP31

Column: pone.0191701.s005.xlsx-S1_Focal_sCNAs-Unnamed_282
Genes (10): SYT6, NR1I3, SERF1A, HES4, SPAG11B, SPINT2, NCEH1, PPIL1, CLEC12B, NTRK1

Column: pone.0191701.s005.xlsx-S1_Focal_sCNAs-Unnamed_283
Genes (10): SAMD13, LYPLA1, GRHL3, RAB23, PPP1R42, IFT80, AKT3, NME5, DDR2, DLL3

Column: pone.0191701.s005.xlsx-S1_Focal_sCNAs-Unnamed_284
Genes (10): NVL, C1orf52, CLIC5, POP4, ENC1, REP15, CCDC191, IL22RA1, NCOA2, ARPC5

Column: pone.0191701.s005.xlsx-S1_Focal_sCNAs-Unnamed_285
Genes (9): ARFGEF1, TLCD4, MIIP, ZNF234, CIP2A, PRG4, AP3B1, OVGP1, TREM2

Column: pone.0191701.s005.xlsx-S1_Focal_sCNAs-Unnamed_286
Genes (10): COLEC10, NBPF4, PDLIM4, TREM1, PBX1, ZNF274, SLC7A14, CELA2A, GPA33, RSPO2

Column: pone.0191701.s005.xlsx-S1_Focal_sCNAs-Unnamed_287
Genes (9): STX6, PLPP1, HJV, ZNF460, SRPRB, CDK18, POTEA, KHDRBS3, GPATCH3

Column: pone.0191701.s005.xlsx-S1_Focal_sCNAs-Unnamed_288
Genes (10): PDC, STC2, IQSEC3, SLC10A5, PPP1R13L, BPNT1, ANKRD35, PRDM16, DCTN6, HMGCLL1

Column: pone.0191701.s005.xlsx-S1_Focal_sCNAs-Unnamed_289
Genes (11): CA13, TIMM17A, PROK2, SLC30A7, CCHCR1, PDE4B, PDE8B, POLR1G, PNMA2, TINAGL1, ZNF705A

Column: pone.0191701.s005.xlsx-S1_Focal_sCNAs-Unnamed_290
Genes (9): EEFSEC, EIF4EBP3, ADAM28, ALKAL1, GTPBP2, RUVBL2, LRRN2, PLA2G2F, PDZK1

Column: pone.0191701.s005.xlsx-S1_Focal_sCNAs-Unnamed_291
Genes (9): NSUN3, XKR9, PCDHGB4, PFDN2, BLTP3A, ZBTB18, POP1, LILRB1, CEP85

Column: pone.0191701.s005.xlsx-S1_Focal_sCNAs-Unnamed_292
Genes (10): SMCO3, CDC23, HCST, SLC19A2, AP3M2, DENND2C, CENPQ, NMNAT1, CLSTN2, PFKFB2

Column: pone.0191701.s005.xlsx-S1_Focal_sCNAs-Unnamed_293
Genes (11): RBM12B, PIGC, ADAM19, H3-5, GBP6, COPS5, IVNS1ABP, MRPS18A, POPDC2, VWA1, KDELR1

Column: pone.0191701.s005.xlsx-S1_Focal_sCNAs-Unnamed_294
Genes (10): LILRB5, FGF18, PIGR, RBPMS, TSPAN11, PINK1, PLPPR5, LEFTY1, MRPS10, NFKBIZ

Column: pone.0191701.s005.xlsx-S1_Focal_sCNAs-Unnamed_295
Genes (9): PIK3C2B, FNDC7, HDAC3, MARCKSL1, GDF6, SLC27A5, LRRC1, WWP1, ZMAT3

Column: pone.0191701.s005.xlsx-S1_Focal_sCNAs-Unnamed_296
Genes (9): CAPN9, PRAMEF1, TMEM63B, ATG3, PI4KB, LILRB4, SQSTM1, STMN2, SASS6

Column: pone.0191701.s005.xlsx-S1_Focal_sCNAs-Unnamed_297
Genes (9): PTP4A3, MFSD1, KLK11, KDM5B, RBIS, P4HA2, TBC1D22B, PRAMEF2, PPIAL4A

Column: pone.0191701.s005.xlsx-S1_Focal_sCNAs-Unnamed_298
Genes (10): HFM1, SAMD12, LILRA1, PKLR, CCDC14, SDCCAG8, SAYSD1, ERLIN2, HSPB3, NADK

Column: pone.0191701.s005.xlsx-S1_Focal_sCNAs-Unnamed_299
Genes (9): UBL4B, TRERF1, FNDC3B, PHACTR4, PKP1, CFHR4, LZTS1, LILRB3, ATP6V0E1

Column: pone.0191701.s005.xlsx-S1_Focal_sCNAs-Unnamed_300
Genes (9): SEMA5A, CFHR3, PLPBP, P2RY12, AUNIP, APOM, LILRA3, PRB2, PLA2G4A

Column: pone.0191701.s005.xlsx-S1_Focal_sCNAs-Unnamed_301
Genes (9): BTNL2, PLXNA2, TMEM108, RNF139, ATG12, CCDC28B, LRTM2, ALG14, LILRA2

Column: pone.0191701.s005.xlsx-S1_Focal_sCNAs-Unnamed_302
Genes (9): NBPF11, OSMR, TRIM39, EFHD2, PRRX1, ZHX1, IL24, OR5H6, UPK1A

Column: pone.0191701.s005.xlsx-S1_Focal_sCNAs-Unnamed_303
Genes (10): OR5H2, MMEL1, PUF60, VARS2, DUSP10, POU2F1, PTTG1, HNRNPUL1, NUDT17, AARD

Column: pone.0191701.s005.xlsx-S1_Focal_sCNAs-Unnamed_304
Genes (10): LRFN2, CLASRP, PDLIM7, CPLANE2, DUSP12, ZXDC, PPDPFL, SPAG17, PPOX, ZHX2

Column: pone.0191701.s005.xlsx-S1_Focal_sCNAs-Unnamed_305
Genes (9): PPP2R5A, AARS2, NREP, KPTN, OR4F5, DENND3, ZBED2, COG2, HIPK1

Column: pone.0191701.s005.xlsx-S1_Focal_sCNAs-Unnamed_306
Genes (9): TRIP13, PLEKHA6, NKAIN1, PRCC, SLC7A9, SLC44A5, XPO5, CEP97, XPO7

Column: pone.0191701.s005.xlsx-S1_Focal_sCNAs-Unnamed_307
Genes (8): TRIM35, MUL1, KIFAP3, CNOT8, HSPBAP1, PRELP, MAP4K1, KIAA1586

Column: pone.0191701.s005.xlsx-S1_Focal_sCNAs-Unnamed_308
Genes (8): C3orf52, NOL9, EPHX4, CPNE5, PRKAB2, ATF6, KLK8, ZC3H3

Column: pone.0191701.s005.xlsx-S1_Focal_sCNAs-Unnamed_309
Genes (10): ZNF704, RBM34, AKNAD1, LIN28A, HAND1, EFR3A, VEPH1, PRKACB, PNKP, LSM2

Column: pone.0191701.s005.xlsx-S1_Focal_sCNAs-Unnamed_310
Genes (10): MCOLN2, C6orf47, MED7, AGMAT, KIF21B, RRS1, QTRT2, PKN2, U2AF2, C12orf71

Column: pone.0191701.s005.xlsx-S1_Focal_sCNAs-Unnamed_311
Genes (9): HOMER1, NMNAT2, LY6G5B, ATF5, PROX1, SULF1, COL24A1, SLC15A5, TBL1XR1

Column: pone.0191701.s005.xlsx-S1_Focal_sCNAs-Unnamed_312
Genes (9): PSEN2, MYOT, ST6GALNAC3, ZFP30, ZBBX, NFASC, RHOBTB2, LY6G6D, MORN1

Column: pone.0191701.s005.xlsx-S1_Focal_sCNAs-Unnamed_313
Genes (9): FAM110D, COLGALT2, ADAMTS2, ENPP5, NEGR1, LRRC31, ZNF507, ARC, PSMA5

Column: pone.0191701.s005.xlsx-S1_Focal_sCNAs-Unnamed_314
Genes (9): EFCC1, BOP1, DHDDS, PPP6R1, ELOVL5, SCAMP1, RGL1, PSMB4, MAGI3

Column: pone.0191701.s005.xlsx-S1_Focal_sCNAs-Unnamed_315
Genes (11): DDHD2, NKAIN3, PSMD4, CARD8, PRRC2C, MANSC4, GPR157, NEK11, NRG2, ZFAND3, TAFA3

Column: pone.0191701.s005.xlsx-S1_Focal_sCNAs-Unnamed_316
Genes (9): SIRT2, SPSB1, CXCL14, FBXO28, GPSM3, KIF13B, PTGER3, UBA5, EEIG2

Column: pone.0191701.s005.xlsx-S1_Focal_sCNAs-Unnamed_317
Genes (9): PTGFR, PHC3, FABP9, FKBPL, PSD3, CPTP, CAMSAP2, MACROH2A1, SYPL2

Column: pone.0191701.s005.xlsx-S1_Focal_sCNAs-Unnamed_318
Genes (8): CYB561D1, ZNF436, ZSCAN31, ZFPM2, PTGFRN, SIPA1L3, FABP12, SRGAP2

Column: pone.0191701.s005.xlsx-S1_Focal_sCNAs-Unnamed_319
Genes (9): TAS1R2, RNF14, ARL14, CIC, NCSTN, HEY1, ANKRD34A, PTGS2, ILRUN

Column: pone.0191701.s005.xlsx-S1_Focal_sCNAs-Unnamed_320
Genes (9): CRB1, ZC3H4, NAA50, TRAM1, MRPL14, ZNF326, CARTPT, QSOX1, TAS1R1

Column: pone.0191701.s005.xlsx-S1_Focal_sCNAs-Unnamed_321
Genes (9): CEP63, OR4F16, GPR161, BTBD8, PTPN7, SNCAIP, HAUS5, LEPROTL1, DLK2

Column: pone.0191701.s005.xlsx-S1_Focal_sCNAs-Unnamed_322
Genes (8): SCRIB, NUP155, CEP70, FBXO46, PTPN14, ACTL8, ABCB10, PPM1J

Column: pone.0191701.s005.xlsx-S1_Focal_sCNAs-Unnamed_323
Genes (10): SPIDR, ZNF322, ZNF281, TCF24, KLRF2, PTPRC, TSSK3, SKIC3, ETHE1, ABTB1

Column: pone.0191701.s005.xlsx-S1_Focal_sCNAs-Unnamed_324
Genes (8): RPL13A, SLC39A14, TREML2, OPN3, SLC35G2, PEX19, CCNL2, CLINT1

Column: pone.0191701.s005.xlsx-S1_Focal_sCNAs-Unnamed_325
Genes (9): CCDC18, DNAAF11, SH3BGRL3, PHLDA3, ABCD3, RPP21, SYNGR4, PCDHGA8, OR5AC2

Column: pone.0191701.s005.xlsx-S1_Focal_sCNAs-Unnamed_326
Genes (9): PCDHA9, DSTYK, MYBPHL, LILRA4, LY96, PARP9, SESN2, RAB4A, ATAT1

Column: pone.0191701.s005.xlsx-S1_Focal_sCNAs-Unnamed_327
Genes (9): ESPN, SGK3, ZFYVE16, RAB13, LRRC69, ESYT3, BARHL2, ZKSCAN3, RAB3GAP2

Column: pone.0191701.s005.xlsx-S1_Focal_sCNAs-Unnamed_328
Genes (8): RAD54B, RABGGTB, SPATA16, ZIM2, MATR3, ZSCAN16, TAS1R3, CFAP45

Column: pone.0191701.s005.xlsx-S1_Focal_sCNAs-Unnamed_329
Genes (8): DCAF13, CBLC, ATAD3B, RABIF, MAML1, RNF39, LMOD1, EIF2A

Column: pone.0191701.s005.xlsx-S1_Focal_sCNAs-Unnamed_330
Genes (9): MIGA1, DELE1, TMEM222, NUP62, RNF19A, ARL6, SLC44A4, RAP1A, MPC2

Column: pone.0191701.s005.xlsx-S1_Focal_sCNAs-Unnamed_331
Genes (9): TRIM58, VWA7, ADGRA2, ZIC4, JAKMIP2, PLEKHN1, HSPBP1, RBBP5, KLRC4-KLRK1

Column: pone.0191701.s005.xlsx-S1_Focal_sCNAs-Unnamed_332
Genes (9): PJA2, VIRMA, REN, INTS7, PPP1R15A, GBP7, USP48, MPIG6B, ACAD11

Column: pone.0191701.s005.xlsx-S1_Focal_sCNAs-Unnamed_333
Genes (8): CHCHD6, OLFML2B, PLD3, RFX5, NBPF3, C1orf146, LY6G6C, DDX46

Column: pone.0191701.s005.xlsx-S1_Focal_sCNAs-Unnamed_334
Genes (9): LY6G5C, DIPK1A, RGS1, CMSS1, EML2, RGS22, AHCTF1, ZDHHC18, GFPT2

Column: pone.0191701.s005.xlsx-S1_Focal_sCNAs-Unnamed_335
Genes (9): NSL1, RGS2, ZNF324, SLC25A33, SLC23A1, SLC6A17, PRR3, FBXL6, HPS3

Column: pone.0191701.s005.xlsx-S1_Focal_sCNAs-Unnamed_336
Genes (6): ACTRT3, GNPDA1, DNM3, DDI2, KLK5, RGS4

Column: pone.0191701.s005.xlsx-S1_Focal_sCNAs-Unnamed_337
Genes (8): RGS7, PRRT1, LZIC, FBXO25, ZNF345, SRA1, SLC12A8, TOR1AIP1

Column: pone.0191701.s005.xlsx-S1_Focal_sCNAs-Unnamed_338
Genes (8): PRKD2, FGF20, EGFL8, PDCD6, OR1C1, RETNLB, RGS13, TRIM63

Column: pone.0191701.s005.xlsx-S1_Focal_sCNAs-Unnamed_339
Genes (7): CCDC54, ZNF473, FAM167B, EDIL3, FRRS1, RGS16, OR2M4

Column: pone.0191701.s005.xlsx-S1_Focal_sCNAs-Unnamed_340
Genes (7): RIOX2, CLIP3, CERT1, COL21A1, RIT1, OR2L2, PERM1

Column: pone.0191701.s005.xlsx-S1_Focal_sCNAs-Unnamed_341
Genes (6): RNASEL, OPLAH, RAD50, LSM14A, ADGRG7, OR5V1

Column: pone.0191701.s005.xlsx-S1_Focal_sCNAs-Unnamed_342
Genes (8): PABPC1, OPTC, SYTL1, OR2B2, KLK13, RNF2, SLC49A4, KIF20A

Column: pone.0191701.s005.xlsx-S1_Focal_sCNAs-Unnamed_343
Genes (9): IGSF21, RNPEP, NBPF9, CCDC9, OR10J1, OR12D3, KCNV1, GFM1, G3BP1

Column: pone.0191701.s005.xlsx-S1_Focal_sCNAs-Unnamed_344
Genes (6): LHFPL2, CFAP91, TFAP2D, STAU2, OR2T1, PRPF31

Column: pone.0191701.s005.xlsx-S1_Focal_sCNAs-Unnamed_345
Genes (8): PHLDB2, RPS6KC1, MTBP, IRF2BP1, RORC, KCNK16, CWC27, CFAP74

Column: pone.0191701.s005.xlsx-S1_Focal_sCNAs-Unnamed_347
Genes (9): APBB3, RPL5, EFCAB12, THAP3, AGO2, LHX8, GAPDHS, C8orf44-SGK3, PGBD1

Column: pone.0191701.s005.xlsx-S1_Focal_sCNAs-Unnamed_348
Genes (6): STPG1, RPS27, BOC, TTBK1, CCNO, LSM1

Column: pone.0191701.s005.xlsx-S1_Focal_sCNAs-Unnamed_349
Genes (6): RXRG, H2AC12, SPOCD1, NXPE3, ADAMDEC1, TNIP1

Column: pone.0191701.s005.xlsx-S1_Focal_sCNAs-Unnamed_350
Genes (6): RYR2, SPSB4, H2BC12, RACK1, UBXN11, BHLHE22

Column: pone.0191701.s005.xlsx-S1_Focal_sCNAs-Unnamed_351
Genes (7): S100A1, PAQR8, MRPS28, PXYLP1, BASP1, BCL2L15, CFAP107

Column: pone.0191701.s005.xlsx-S1_Focal_sCNAs-Unnamed_352
Genes (7): NSA2, FBXO44, RRP36, ZNF285, SORT1, USP21, COMMD5

Column: pone.0191701.s005.xlsx-S1_Focal_sCNAs-Unnamed_353
Genes (8): ZBTB32, FST, KCNK17, MRPL13, S100A2, UTP25, ATP5IF1, TXNRD3

Column: pone.0191701.s005.xlsx-S1_Focal_sCNAs-Unnamed_354
Genes (8): RBMXL1, SLU7, OSBPL11, ABCC10, TAF5L, S100A3, ATAD2, SIGLEC7

Column: pone.0191701.s005.xlsx-S1_Focal_sCNAs-Unnamed_355
Genes (8): LYPD3, PAIP1, LRRC58, CACYBP, TRIM15, FHAD1, S100A4, FSBP

Column: pone.0191701.s005.xlsx-S1_Focal_sCNAs-Unnamed_356
Genes (6): KLC4, TM4SF18, MRPL15, POLR3G, S100A5, BBC3

Column: pone.0191701.s005.xlsx-S1_Focal_sCNAs-Unnamed_357
Genes (8): RAB42, DISC1, CNOT7, DKKL1, MED12L, S100A6, MLIP, RGS14

Column: pone.0191701.s005.xlsx-S1_Focal_sCNAs-Unnamed_358
Genes (7): SLC12A7, CPSF1, S100A7, TJAP1, TENT5B, SIGLEC9, KLHL20

Column: pone.0191701.s005.xlsx-S1_Focal_sCNAs-Unnamed_359
Genes (9): PPIAL4G, S100A8, RBP7, FLVCR1, PURG, SIGLEC8, PLK2, CPNE4, POM121L2

Column: pone.0191701.s005.xlsx-S1_Focal_sCNAs-Unnamed_360
Genes (9): S100A9, IQGAP2, C5AR2, ACAP3, LRP12, PPIAL4D, UBE2T, MIX23, IL17F

Column: pone.0191701.s005.xlsx-S1_Focal_sCNAs-Unnamed_361
Genes (8): UBE2J2, CHMP2A, SEC24A, RRM2B, CNIH4, OTOL1, EFHC1, S100A10

Column: pone.0191701.s005.xlsx-S1_Focal_sCNAs-Unnamed_362
Genes (8): DHDH, PYCR2, ZFTRAF1, ZPLD1, KDF1, S100A11, BTBD9, CPLX2

Column: pone.0191701.s005.xlsx-S1_Focal_sCNAs-Unnamed_363
Genes (9): FAXDC2, ASAP1, SRGAP2B, CD200R1, SCAND3, S100A12, ZNF544, NME7, LRRC38

Column: pone.0191701.s005.xlsx-S1_Focal_sCNAs-Unnamed_364
Genes (8): MTERF3, DCBLD2, FOXP4, AADACL3, EIF3K, S100A13, NENF, FAM114A2

Column: pone.0191701.s005.xlsx-S1_Focal_sCNAs-Unnamed_365
Genes (8): KLHDC3, IL19, PI15, UBE2S, TPRA1, PUSL1, NBPF6, MRPS30

Column: pone.0191701.s005.xlsx-S1_Focal_sCNAs-Unnamed_366
Genes (9): FAM135B, SLC6A16, B3GALT6, PPIAL4A, BRD8, UROC1, XCL1, G0S2, SLC26A8

Column: pone.0191701.s005.xlsx-S1_Focal_sCNAs-Unnamed_367
Genes (8): TCERG1, ZC2HC1A, ERICH6, IL20, IFFO2, LGALS13, MAS1L, SDHC

Column: pone.0191701.s005.xlsx-S1_Focal_sCNAs-Unnamed_368
Genes (9): IP6K3, GPHRA, SELE, TPRG1L, NUDT16, CYP2S1, PHF20L1, BTNL3, DCAF8

Column: pone.0191701.s005.xlsx-S1_Focal_sCNAs-Unnamed_369
Genes (9): PRXL2B, SELL, TFPT, F11R, COL6A6, LACTB2, SUB1, TAF8, PPIAL4C

Column: pone.0191701.s005.xlsx-S1_Focal_sCNAs-Unnamed_370
Genes (9): RMDN1, SELP, C6orf141, GRK7, STRN4, MYOM3, RUMY2, RRP15, HNRNPA0

Column: pone.0191701.s005.xlsx-S1_Focal_sCNAs-Unnamed_371
Genes (7): GLRX2, ZNF706, CCDC106, LMAN2, TRIM40, SHC1, KLHDC7A

Column: pone.0191701.s005.xlsx-S1_Focal_sCNAs-Unnamed_372
Genes (7): GOLGA7, MUCL3, EPN1, SPINK5, VWA5B1, DESI2, SLAMF1

Column: pone.0191701.s005.xlsx-S1_Focal_sCNAs-Unnamed_373
Genes (8): VPS28, SMN1, SERTAD3, UBXN10, H1-8, CCDC167, ADIPOR1, SLC16A1
